Paper: PMC9630310
Source: Rummagene, which extracts columns of genes from supplementary tables. Genes are given as human symbols even where the study used another organism, and not in the table's order.

Column: 41467_2022_34320_MOESM6_ESM.xlsx-SuppFigure3-Unnamed_3
Genes (2488): AAMP, AARS1, AARS2, AASDHPPT, AATF, ABCB10, ABCB7, ABCE1, ABCF1, ABCG8, ABHD11, ABT1, ACCSL, ACD, ACIN1, ACTB, ACTG1, ACTL6A, ACTL7A, ACTL7B, ACTL9, ACTR10, ACTR1A, ACTR1B, ACTR2, ACTR6, ACTR8, ADAD1, ADAM18, ADAM2, ADAM20, ADAM30, ADAMTS7, ADAT2, ADGRG7, ADH7, ADRM1, ADSL, AFG2A, AFG2B, AFG3L2, AFM, AGAP6, AHCY, AICDA, AIPL1, AIRIM, AK4, AK6, AKIRIN2, AKR7A3, ALDOA, ALG1, ALG11, ALG13, ALG14, ALG2, ALPG, ALPI, ALX3, ALYREF, ANAPC11, ANAPC13, ANAPC15, ANAPC2, ANAPC4, ANAPC5, ANKLE2, ANKRD30A, ANKRD49, ANKS6, ANLN, ANTXRL, AP2M1, AP2S1, APOA4, APOBEC1, APOF, AQP7, AQP8, AQR, ARCN1, ARF4, ARFRP1, ARGFX, ARGLU1, ARIH1, ARL4D, ARMC7, ARPC3, ARPC4, ART1, ASB17, ASF1B, ASIC5, ASNS, ASS1, ASZ1, ATF4, ATL2, ATOH1, ATP1A1, ATP1B3, ATP2A2, ATP4B, ATP5F1B, ATP5F1C, ATP5F1D, ATP5F1E, ATP5MF, ATP5MG, ATP5PO, ATP6AP1, ATP6AP2, ATP6V0B, ATP6V0C, ATP6V0D1, ATP6V1A, ATP6V1B2, ATP6V1C1, ATP6V1D, ATP6V1E1, ATP6V1F, ATP6V1G1, ATP6V1G3, ATP6V1H, ATR, ATRIP, AURKA, AURKAIP1, AURKB, B3GNT6, BAK1, BANF2, BANP, BARD1, BARHL1, BCAR1, BCAS2, BCL2L1, BCS1L, BDP1, BIRC5, BMP10, BMS1, BOP1, BORA, BPIFA1, BPIFA3, BPIFB3, BPIFB6, BPIFC, BPTF, BRCA1, BRCA2, BRD4, BRD8, BRDT, BRF1, BRF2, BRIP1, BRIX1, BSND, BUB1, BUB1B, BUB3, BUD13, BUD23, BUD31, BYSL, C10orf120, C10orf53, C16orf78, C16orf86, C17orf58, C17orf78, C19orf25, C19orf53, C1D, C1QTNF4, C1orf146, C20orf173, C8A, C8B, C9orf78, CABP2, CABP5, CABS1, CACNB3, CACNG2, CACNG3, CACNG5, CACTIN, CADM4, CAP1, CAPZB, CARS1, CATSPER4, CBLIF, CBX1, CCAR1, CCDC144A, CCDC172, CCDC174, CCDC59, CCDC83, CCDC86, CCKAR, CCL1, CCNA2, CCNB1, CCNH, CCNK, CCT2, CCT3, CCT4, CCT5, CCT6A, CCT7, CCT8, CCT8L2, CD200R1L, CD2BP2, CDAN1, CDC123, CDC16, CDC20, CDC23, CDC26, CDC27, CDC37, CDC40, CDC45, CDC5L, CDC6, CDC7, CDC73, CDCA5, CDCA8, CDCP2, CDIPT, CDK1, CDK2, CDK4, CDK7, CDK9, CDT1, CDX2, CEACAM7, CEBPZ, CELA2A, CELA3A, CELA3B, CENATAC, CENPA, CENPC, CENPE, CENPH, CENPI, CENPK, CENPN, CENPT, CENPW, CEP131, CEP192, CEP43, CEP68, CER1, CETN1, CFAP20, CFAP298, CFDP1, CFHR2, CFHR5, CFL1, CHAF1A, CHAF1B, CHAT, CHCHD1, CHCHD2, CHCHD4, CHD4, CHEK1, CHERP, CHLSN, CHMP1A, CHMP2A, CHMP3, CHMP4B, CHMP5, CHMP6, CHMP7, CHORDC1, CHRNA6, CHRNB3, CHTF18, CHTF8, CIAO1, CIAO2A, CIAO2B, CIAO3, CINP, CKAP5, CLCA1, CLDN17, CLEC2A, CLEC3A, CLEC6A, CLK2, CLNS1A, CLP1, CLRN1, CLSPN, CLTC, CMPK1, CMTR1, CNBD1, CNGB3, CNIH4, CNN2, CNOT1, CNOT2, CNOT3, CNOT9, CNPY1, CNTNAP5, COA7, COASY, COG1, COG2, COG3, COG4, COG8, COL20A1, COPA, COPB1, COPB2, COPE, COPG1, COPS2, COPS3, COPS4, COPS5, COPS6, COPS8, COPZ1, COQ4, COX15, COX17, COX5A, COX5B, COX6A1, COX6C, COX7B, COX7B2, COX7C, COXFA4, CPAMD8, CPNE7, CPOX, CPSF1, CPSF2, CPSF3, CPSF4, CPSF6, CRCP, CRIPTO, CRLS1, CRNKL1, CRNN, CRX, CRYGB, CS, CSE1L, CSHL1, CSN2, CSN3, CSNK2B, CST11, CST4, CST5, CST8, CST9, CST9L, CSTF1, CSTF3, CSTL1, CTBP2, CTCF, CTCFL, CTDP1, CTNNBL1, CTPS1, CTR9, CTRB1, CTU1, CTU2, CUL1, CUL2, CWC22, CWF19L2, CYC1, CYCS, CYLC2, CYP11B1, CYP11B2, CYP26C1, CYP2A13, CYP2C19, CYP4A22, CYP4F11, CYP7A1, CYS1, DAD1, DAP3, DARS1, DAZL, DBF4, DBR1, DCAF4L2, DCANP1, DCLRE1B, DCTN1, DCTN2, DCTN3, DCTN4, DCTN5, DCTN6, DDB1, DDI1, DDN, DDOST, DDX1, DDX10, DDX11, DDX18, DDX20, DDX21, DDX23, DDX24, DDX27, DDX4, DDX41, DDX42, DDX46, DDX47, DDX49, DDX5, DDX51, DDX52, DDX54, DDX55, DDX56, DDX59, DDX6, DEFA5, DEFA6, DEFB118, DEFB123, DEFB126, DEFB127, DEFB129, DENR, DEPDC1, DHDDS, DHFR2, DHODH, DHPS, DHX15, DHX16, DHX33, DHX36, DHX37, DHX8, DHX9, DICER1, DIMT1, DIS3, DKC1, DMAP1, DMP1, DMRT1, DMRTB1, DMRTC2, DNAJA3, DNAJB6, DNAJC17, DNAJC8, DNM1L, DNM2, DNMT1, DNTTIP2, DOHH, DOLK, DONSON, DPAGT1, DPH3, DPH6, DPM2, DPPA2, DPPA3, DPPA5, DPRX, DPY19L2, DR1, DRAP1, DRD3, DRG1, DRGX, DSG4, DSN1, DSPP, DTL, DTX2, DTYMK, DUT, DUXA, DYNC1H1, DYNC1I2, DYNLL1, DYNLRB1, E2F6, E4F1, EARS2, EBNA1BP2, ECD, ECT2, EDC4, EEF1G, EEF2, EEF2KMT, EFCAB3, EFL1, EFTUD2, EGLN2, EGR4, EIF1, EIF1AD, EIF1AX, EIF2B1, EIF2B2, EIF2B3, EIF2B4, EIF2B5, EIF2S1, EIF2S3, EIF3A, EIF3B, EIF3D, EIF3E, EIF3G, EIF3H, EIF3I, EIF3M, EIF4A1, EIF4A3, EIF4E, EIF4G1, EIF4G2, EIF5, EIF5A, EIF6, ELAC2, ELL, ELOA2, ELOB, ELP1, ELP2, ELP3, ELP5, ELP6, EMC1, EMC3, EMC4, EMC7, ENO1, ENTHD1, EP400, EPOP, EPRS1, ERCC2, ERCC3, ERH, ESF1, ESPL1, ESPN, ESRRA, ESS2, ETF1, EVX1, EWSR1, EXOC1, EXOC2, EXOC3, EXOC4, EXOC5, EXOC7, EXOC8, EXOSC1, EXOSC10, EXOSC2, EXOSC3, EXOSC4, EXOSC5, EXOSC6, EXOSC7, EXOSC8, EXOSC9, F13B, FABP2, FAF2, FAM32A, FAM50A, FARS2, FARSA, FARSB, FBL, FBLIM1, FBXO5, FCRL4, FDPS, FDXR, FEM1A, FEN1, FEZF1, FEZF2, FFAR1, FGF3, FGF4, FGF6, FIGLA, FIP1L1, FIS1, FLG2, FNBP4, FNDC7, FNDC9, FNTA, FNTB, FOXB1, FOXB2, FOXD4, FOXD4L4, FOXE3, FOXN1, FOXR1, FSCB, FTH1, FTSJ3, FUT5, FUT9, FXN, G6PC1, GABRA1, GABRA6, GALNTL5, GALR1, GALR3, GAPDH, GAR1, GARS1, GBF1, GCG, GCM2, GCN1, GCSH, GDF2, GEMIN4, GEMIN5, GEMIN6, GEMIN7, GEMIN8, GET3, GFER, GFM1, GFRA4, GFRAL, GGPS1, GGTLC2, GH2, GHRH, GHSR, GINS1, GINS2, GINS3, GINS4, GJA10, GJA3, GJA8, GK2, GKN2, GLE1, GLRA1, GLRX5, GLT6D1, GML, GMPPB, GNB1L, GNL2, GNL3, GNL3L, GNPNAT1, GOLGA6A, GOSR2, GOT1L1, GPKOW, GPN1, GPN2, GPN3, GPR139, GPR148, GPR151, GPR152, GPR26, GPR31, GPR32, GPR45, GPR52, GPR78, GPRC6A, GPS1, GPX6, GRM4, GRM5, GRM6, GRPEL1, GRWD1, GSC2, GSDMA, GSPT1, GSTA5, GSX1, GSX2, GTF2A1, GTF2A2, GTF2B, GTF2E1, GTF2E2, GTF2F2, GTF2H1, GTF2H3, GTF2H4, GTF3A, GTF3C1, GTF3C2, GTF3C4, GTF3C5, GTF3C6, GTPBP4, GUCA2A, GUK1, H1-8, H2AC1, H2AC20, H2AC4, H2AC8, H2AX, H2AZ1, H2BC1, H2BC11, H2BC13, H2BC14, H2BC21, H2BC4, H2BC6, H4C7, HAMP, HAO1, HARS1, HARS2, HAUS1, HAUS3, HAUS4, HAUS5, HAUS6, HAUS7, HAUS8, HCFC1, HCRTR1, HCRTR2, HDAC3, HDGFL1, HEATR1, HEMK2, HERC2, HGS, HINFP, HIRA, HJURP, HLA-C, HMGB3, HMGCR, HMGCS1, HMGN2, HMX1, HNRNPA1L2, HNRNPH1, HNRNPK, HNRNPL, HNRNPM, HNRNPR, HNRNPU, HOXB1, HOXC10, HOXD12, HRG, HRH3, HS6ST1, HSCB, HSD17B12, HSF1, HSP90AB1, HSPA5, HSPA9, HSPD1, HTATSF1, HTN3, HTR1A, HTR3C, HTR3D, HTR3E, HTR5A, HTR6, HUWE1, HYOU1, HYPK, IAPP, IARS1, IARS2, ICE1, ICE2, IFIT1B, IFITM2, IFNA10, IFNA14, IFNA16, IFNA17, IFNA2, IFNA21, IFNA4, IFNA5, IFNA6, IFNA7, IFNA8, IFNB1, IFNK, IFNW1, IGBP1, IGSF3, IK, IL12B, IL13, IL17A, IL17F, IL21, IL22, IL25, IL26, IL3, IL31, IL36A, IL36B, IL36RN, IL38, IL9, ILF2, ILF3, IMP3, IMP4, IMPDH1, INCENP, INO80, INS, INSL5, INSL6, INSM2, INSRR, INTS1, INTS11, INTS14, INTS2, INTS3, INTS4, INTS5, INTS7, INTS8, INTS9, IPO11, IPO13, IPO7, IPO9, IQCF1, IRGC, ISCA2, ISCU, ISG20L2, ISX, ISY1, IZUMO2, JAZF1, KANSL1, KANSL2, KANSL3, KARS1, KASH5, KAT5, KAT8, KCMF1, KCNA10, KCNB2, KCNG4, KCNK10, KCNK16, KCNK18, KCNV1, KDM2A, KHDC3L, KIAA1143, KIF11, KIF14, KIF18A, KIF18B, KIF23, KIF2B, KIN, KIR2DL1, KIR3DL3, KLC2, KLF7, KLHL11, KLK12, KLK9, KMT5A, KNL1, KPNB1, KRAS, KRI1, KRR1, KRT10, KRT16, KRT18, KRT2, KRT25, KRT26, KRT28, KRT33A, KRT35, KRT36, KRT37, KRT38, KRT40, KRT71, KRT73, KRT74, KRT75, KRT76, KRT77, KRT78, KRT8, KRT82, KRT84, KRT85, KRT86, KRT9, KRTAP1-1, KRTAP10-1, KRTAP10-10, KRTAP10-12, KRTAP10-2, KRTAP10-5, KRTAP10-6, KRTAP10-8, KRTAP10-9, KRTAP11-1, KRTAP13-1, KRTAP13-2, KRTAP13-3, KRTAP13-4, KRTAP15-1, KRTAP17-1, KRTAP19-3, KRTAP23-1, KRTAP26-1, KRTAP3-2, KRTAP4-11, KRTAP4-12, KRTAP4-2, KRTAP4-4, KRTAP5-2, KRTAP5-7, KRTAP9-3, KTI12, LALBA, LAMTOR4, LARS1, LAS1L, LBX1, LCN10, LCN9, LCT, LENG8, LETM1, LGALS13, LGALS14, LGALS9B, LHFPL5, LHX3, LHX5, LIM2, LIMS1, LIN28A, LIPM, LONP1, LORICRIN, LRIT1, LRIT2, LRPPRC, LRR1, LRRC10, LRRC37A3, LRRC37B, LSG1, LSM10, LSM11, LSM12, LSM2, LSM3, LSM4, LSM5, LSM6, LSM7, LSM8, LTO1, LTV1, LUC7L3, LYRM4, LYZL6, MAD2L1, MAD2L2, MAGOH, MAK16, MANF, MAP2K2, MARS1, MARS2, MAS1, MAS1L, MASTL, MAT2A, MAX, MBD3L1, MBL2, MBTPS2, MC2R, MC3R, MC5R, MCM2, MCM3, MCM3AP, MCM4, MCM5, MCM6, MCM7, MCMBP, MDM2, MDN1, MED10, MED11, MED14, MED17, MED18, MED20, MED21, MED22, MED26, MED28, MED29, MED30, MED4, MED6, MED7, MED8, MED9, MEP1A, MEP1B, MEPCE, MEPE, METAP2, METTL1, METTL14, METTL15, METTL16, METTL17, METTL3, MEX3A, MFAP1, MFRP, MICOS10, MIOS, MIS12, MIS18A, MIS18BP1, MLST8, MMD2, MMP20, MMP21, MMP26, MMP27, MMS19, MMS22L, MNAT1, MOB4, MOCS3, MOG, MOGAT3, MORC1, MPHOSPH10, MRE11, MRGBP, MRGPRD, MRGPRX1, MRGPRX2, MRGPRX4, MRPL10, MRPL12, MRPL13, MRPL14, MRPL15, MRPL16, MRPL18, MRPL19, MRPL2, MRPL21, MRPL27, MRPL3, MRPL30, MRPL32, MRPL34, MRPL35, MRPL36, MRPL38, MRPL39, MRPL4, MRPL41, MRPL43, MRPL45, MRPL49, MRPL50, MRPL53, MRPL54, MRPL55, MRPL57, MRPL9, MRPS11, MRPS12, MRPS14, MRPS16, MRPS18A, MRPS18B, MRPS21, MRPS22, MRPS23, MRPS24, MRPS26, MRPS27, MRPS28, MRPS31, MRPS34, MRPS35, MRPS5, MRPS6, MRPS7, MRPS9, MRTO4, MS4A10, MS4A13, MS4A5, MSGN1, MST1, MT1B, MT2A, MTBP, MTNR1B, MTOR, MTPAP, MTREX, MUC17, MUC7, MUCL3, MVD, MVK, MYB, MYBBP1A, MYBL2, MYBPC3, MYC, MYF5, MYO1H, MZT1, NAA10, NAA15, NAA20, NAA25, NAA35, NAA50, NACA, NAE1, NAF1, NAGLU, NANOS2, NAPA, NARS1, NASP, NAT10, NBPF3, NCAPD2, NCAPD3, NCAPG, NCAPG2, NCAPH, NCAPH2, NCBP1, NCBP2, NCOA4, NCR2, NDC1, NDC80, NDOR1, NDST4, NDUFA11, NDUFA2, NDUFA5, NDUFAB1, NDUFAF8, NDUFB4, NDUFS5, NEDD1, NEDD8, NELFA, NELFB, NELFCD, NELFE, NEUROD2, NEUROD4, NEUROD6, NEUROG1, NFKBIE, NFRKB, NFS1, NFYB, NFYC, NHLRC2, NHP2, NIFK, NIP7, NKAP, NKAPD1, NKX2-1, NKX2-2, NLE1, NLRP4, NLRP5, NLRP8, NLRP9, NMD3, NME2, NMNAT1, NMS, NMT1, NOB1, NOC2L, NOC3L, NOC4L, NOL10, NOL11, NOL12, NOL6, NOL7, NOL8, NOL9, NOLC1, NOM1, NOP10, NOP14, NOP16, NOP2, NOP53, NOP56, NOP58, NOP9, NOS1AP, NOTO, NOX3, NPAT, NPEPPS, NPFFR1, NPHS2, NPLOC4, NPM3, NPSR1, NPVF, NR2E1, NRBF2, NRBP1, NRDE2, NRF1, NSA2, NSL1, NSMCE1, NSMCE2, NSMCE3, NUBP1, NUBP2, NUCLEOLIN, NUDC, NUDCD3, NUDT21, NUF2, NUFIP1, NUMA1, NUP107, NUP133, NUP153, NUP155, NUP160, NUP205, NUP214, NUP35, NUP43, NUP50, NUP54, NUP62, NUP85, NUP88, NUP93, NUP98, NUTF2, NUTM2A, NVL, NXF1, OC90, OGDH, OGT, OIP5, OLFML3, OLIG2, OLIG3, OPALIN, OPN5, OR10A2, OR10A4, OR10A5, OR10H1, OR10H2, OR10H3, OR10J1, OR10R2, OR10S1, OR10Z1, OR11A1, OR12D3, OR13C3, OR13D1, OR14A16, OR1A1, OR1A2, OR1D2, OR1E1, OR1E2, OR1G1, OR1L6, OR1N2, OR1S2, OR2AK2, OR2AT4, OR2C1, OR2C3, OR2D2, OR2D3, OR2G2, OR2G3, OR2H1, OR2J2, OR2L3, OR2T1, OR2T10, OR2T12, OR2T2, OR2T27, OR2T33, OR2T4, OR2T5, OR2W1, OR3A1, OR3A2, OR3A3, OR4A5, OR4C11, OR4C3, OR4D1, OR4D10, OR4D11, OR4D9, OR4K17, OR4N2, OR51B6, OR51D1, OR51F2, OR51T1, OR51V1, OR52A1, OR52A5, OR52B2, OR52B6, OR52E8, OR52I2, OR52K2, OR52L1, OR52M1, OR52W1, OR56A1, OR56A4, OR56B1, OR5AU1, OR5C1, OR5I1, OR5M1, OR5M10, OR5P2, OR5P3, OR5T1, OR5T2, OR5T3, OR5V1, OR5W2, OR6A2, OR6C6, OR6K6, OR6S1, OR6V1, OR7A10, OR7A17, OR7C2, OR7D4, OR7G2, OR8A1, OR8B8, OR8G5, OR8U1, OR9Q2, ORC1, ORC4, ORC5, ORC6, OSGEP, OSTC, OTOP1, OTOP3, OTOR, OTP, OTX2, PABPC1, PABPN1, PAF1, PAFAH1B1, PAK1IP1, PAM16, PANX3, PARS2, PAX1, PAX4, PAXBP1, PC, PCARE, PCBP1, PCBP2, PCF11, PCID2, PCNA, PCNP, PDAP1, PDCD11, PDCD2, PDCD5, PDCD7, PDCL2, PDE6H, PDILT, PDRG1, PDX1, PDYN, PEF1, PELO, PELP1, PES1, PEX1, PFDN1, PFDN2, PFDN4, PFDN5, PFDN6, PFN1, PGD, PGK1, PGK2, PGLYRP2, PGLYRP3, PGS1, PHAX, PHB2, PHF5A, PI4KA, PIGH, PIK3C3, PIK3R4, PIP5K1A, PIWIL1, PIWIL3, PKM, PKMYT1, PLA2G2E, PLA2G2F, PLA2G4E, PLK1, PLK4, PLRG1, PMF1, PMPCA, PMPCB, PMS2, PNKP, PNLIP, PNLIPRP1, PNN, PNO1, PNPLA5, PNPT1, POGZ, POLA1, POLA2, POLD1, POLD2, POLD3, POLE, POLE2, POLG2, POLR1A, POLR1B, POLR1C, POLR1E, POLR1F, POLR1H, POLR2B, POLR2C, POLR2D, POLR2E, POLR2F, POLR2G, POLR2H, POLR2I, POLR2K, POLR2L, POLR3A, POLR3B, POLR3C, POLR3D, POLR3E, POLR3F, POLR3H, POLR3K, POLRMT, POP1, POP4, POP5, POP7, POT1, POTED, POTEG, POTEH, POU4F2, POU4F3, POU5F2, PPA1, PPAN, PPARGC1B, PPIA, PPIE, PPIH, PPIL1, PPIL2, PPIL4, PPP1CA, PPP1R10, PPP1R11, PPP1R12A, PPP1R14B, PPP1R15B, PPP1R2, PPP1R7, PPP1R8, PPP2CA, PPP2R1A, PPP2R3C, PPP3R2, PPP4C, PPP6C, PPRC1, PPWD1, PPY, PRAMEF1, PRAMEF18, PRAMEF2, PRB1, PRB4, PRC1, PRDM10, PRDM13, PRDM14, PRDM7, PRDM9, PREB, PRELID1, PRELID3B, PRG3, PRIM1, PRKRA, PRKRIP1, PRLH, PRLHR, PRMT1, PRMT5, PROP1, PRP4K, PRPF18, PRPF19, PRPF3, PRPF31, PRPF38A, PRPF38B, PRPF4, PRPF40A, PRPF6, PRPF8, PRRC2A, PRSS33, PRSS37, PRSS38, PRSS55, PRSS58, PSAT1, PSKH2, PSMA1, PSMA2, PSMA3, PSMA4, PSMA5, PSMA6, PSMA7, PSMB1, PSMB2, PSMB3, PSMB4, PSMB5, PSMB6, PSMB7, PSMC1, PSMC2, PSMC3, PSMC4, PSMC5, PSMC6, PSMD1, PSMD11, PSMD12, PSMD13, PSMD14, PSMD2, PSMD3, PSMD4, PSMD6, PSMD7, PSMD8, PSME1, PSME2, PSMG2, PSMG3, PSMG4, PSTK, PTCD3, PTF1A, PTMA, PTPA, PTPMT1, PTPN23, PUF60, PWP1, PYM1, PYROXD1, QARS1, RAB11A, RAB18, RAB6A, RABGGTA, RABGGTB, RAC1, RAC3, RACGAP1, RACK1, RAD17, RAD21, RAD51, RAD51C, RAD51D, RAD9A, RAE1, RAN, RANBP2, RANGAP1, RARS1, RARS2, RAX, RAX2, RBBP4, RBBP5, RBBP6, RBBP8, RBM17, RBM19, RBM22, RBM25, RBM28, RBM39, RBM42, RBM46, RBM48, RBM8A, RBMX, RBMX2, RBMXL2, RBP3, RBPJL, RBX1, RCC1, RCC1L, RCL1, RD3, RDH8, REDIC1, REG3A, RESP18, RETNLB, REV3L, RFC2, RFC3, RFC4, RFC5, RFFL, RFPL3, RFPL4B, RFT1, RFX6, RHEB, RHO, RHOQ, RINT1, RIOK1, RIOK2, RMI1, RMP64, RNASE10, RNASE11, RNASE12, RNASE13, RNASE8, RNASE9, RND2, RNF113A, RNF113B, RNF168, RNF17, RNF20, RNF4, RNF40, RNF8, RNGTT, RNMT, RNPC3, ROMO1, RP1, RP1L1, RPA1, RPA2, RPA3, RPAIN, RPAP1, RPAP2, RPAP3, RPE, RPE65, RPF1, RPF2, RPL10, RPL10A, RPL11, RPL12, RPL14, RPL17, RPL18, RPL19, RPL23, RPL24, RPL27, RPL27A, RPL28, RPL3, RPL30, RPL31, RPL34, RPL35, RPL35A, RPL36, RPL36A, RPL36AL, RPL37, RPL37A, RPL38, RPL39, RPL4, RPL5, RPL7, RPL7A, RPL7L1, RPL8, RPL9, RPLP0, RPLP2, RPN1, RPN2, RPP14, RPP21, RPP30, RPP38, RPP40, RPS10, RPS11, RPS12, RPS13, RPS15, RPS15A, RPS16, RPS17, RPS19, RPS19BP1, RPS20, RPS21, RPS23, RPS24, RPS25, RPS27, RPS27A, RPS29, RPS3, RPS4X, RPS5, RPS6, RPS8, RPS9, RPTN, RPTOR, RRM1, RRM2, RRP1, RRP12, RRP15, RRP7A, RRP9, RRS1, RSL1D1, RSL24D1, RSRC2, RTCB, RTEL1, RTF1, RTF2, RTP1, RTP2, RTRAF, RTTN, RUVBL1, RUVBL2, RXFP2, RXFP3, S100A7A, SACM1L, SAE1, SAMD7, SAMM50, SAP130, SAP18, SAP30BP, SARNP, SARS1, SARS2, SART1, SART3, SASS6, SAXO5, SBDS, SBNO1, SCFD1, SCGB1D1, SCN10A, SCRT2, SDAD1, SDC1, SDE2, SDHA, SDHAF2, SDHC, SDHD, SDR9C7, SEC13, SEC14L3, SEC16A, SEC61A1, SEC61B, SEC61G, SEC63, SEH1L, SEM1, SEMG2, SENP6, SEPHS2, SEPTIN14, SERPINA12, SERPINA9, SERPINB12, SET, SETD1A, SETDB1, SF1, SF3A1, SF3A2, SF3A3, SF3B1, SF3B2, SF3B3, SF3B4, SF3B5, SF3B6, SFPQ, SFSWAP, SGO1, SGPP1, SHCBP1L, SHQ1, SI, SIGLECL1, SIN3A, SINHCAF, SIX6, SKA1, SKA3, SKIC8, SKP1, SKP2, SLBP, SLC10A2, SLC13A1, SLC17A2, SLC17A6, SLC18A3, SLC22A12, SLC22A13, SLC22A25, SLC22A6, SLC22A8, SLC22A9, SLC25A10, SLC25A2, SLC25A26, SLC25A3, SLC25A31, SLC29A4, SLC2A2, SLC2A7, SLC32A1, SLC34A1, SLC35B1, SLC36A3, SLC39A12, SLC39A7, SLC4A5, SLC6A18, SLC6A5, SLC6A7, SLC7A13, SLC7A5, SLC7A6OS, SLC9B1, SLCO1B1, SLCO6A1, SLITRK1, SLU7, SMARCB1, SMARCE1, SMC1A, SMC2, SMC3, SMC4, SMC5, SMG1, SMG5, SMG6, SMNDC1, SMU1, SMUG1, SNAPC1, SNAPC2, SNAPC3, SNAPC4, SNAPC5, SNF8, SNIP1, SNRNP200, SNRNP25, SNRNP27, SNRNP35, SNRNP40, SNRNP48, SNRNP70, SNRPA1, SNRPB, SNRPC, SNRPD1, SNRPD2, SNRPD3, SNRPE, SNRPF, SNRPG, SNU13, SNUPN, SNW1, SOD1, SOD2, SOHLH1, SON, SOX1, SOX14, SP2, SP8, SPACA1, SPACA7, SPATA16, SPATA21, SPATA31A6, SPC24, SPC25, SPCS2, SPCS3, SPDL1, SPDYE1, SPEM1, SPINK14, SPO11, SPOUT1, SPPL2C, SPRR4, SPRTN, SPTLC1, SPTSSA, SRBD1, SRCAP, SRF, SRFBP1, SRP14, SRP19, SRP54, SRP68, SRP72, SRP9, SRPRA, SRPRB, SRRM1, SRRM2, SRRT, SRSF1, SRSF10, SRSF11, SRSF2, SRSF3, SRSF6, SRSF7, SS18L2, SSB, SSBP3, SSRP1, SSTR4, SSU72, ST13, STAT5A, STATH, STIL, STRAP, STRIP1, STX18, STX5, SUGP1, SUGT1, SULT6B1, SUN5, SUPT16H, SUPT4H1, SUPT5H, SUPT6H, SUPV3L1, SURF6, SYF2, SYMPK, SYS1, TAAR1, TAAR2, TAAR5, TAAR6, TAAR8, TACC3, TADA2A, TAF1, TAF10, TAF12, TAF1A, TAF1B, TAF1C, TAF1D, TAF2, TAF5, TAF6, TAF7, TAF8, TAMM41, TANGO6, TARS1, TARS2, TAS1R2, TAS2R1, TAS2R13, TAS2R16, TAS2R39, TAS2R41, TAS2R42, TAS2R43, TAS2R46, TAS2R50, TAS2R60, TAS2R7, TAS2R8, TAS2R9, TBC1D21, TBCA, TBCB, TBCC, TBCD, TBCE, TBL3, TBP, TBPL2, TBR1, TBX10, TBXT, TCERG1, TCHHL1, TCOF1, TCP1, TEDC1, TEDC2, TEDDM1, TELO2, TEN1, TEPSIN, TERF1, TERF2, TEX10, TEX101, TEX44, TEX55, TFAM, TFAP2D, TFB2M, TFDP1, TFIP11, TFRC, TGM6, TGS1, THAP1, THAP11, THAP12, THG1L, THOC1, THOC2, THOC5, THOC6, THOC7, TICRR, TIMCC, TIMELESS, TIMM10, TIMM13, TIMM22, TIMM23, TIMM44, TIMM8A, TINF2, TIPIN, TKTL2, TLN1, TLX1, TMA16, TMA7, TMED2, TMEM132D, TMEM174, TMEM207, TMEM225, TMEM230, TMEM258, TMIGD1, TMPRSS11A, TMPRSS11B, TMPRSS11F, TMPRSS12, TMPRSS15, TMSB10, TNNT2, TNPO3, TNR, TOMM20, TOMM22, TOMM40, TONSL, TOP1, TOP2A, TOP3A, TOPBP1, TOR2A, TP53RK, TPD52L3, TPH2, TPI1, TPM4, TPR, TPRX1, TPT1, TPTE, TPX2, TRA2B, TRAIP, TRAPPC1, TRAPPC11, TRAPPC3, TRAPPC4, TRAPPC5, TRAPPC8, TREML2, TREML4, TRHR, TRIAP1, TRIM40, TRIM42, TRIM43, TRIM48, TRIM60, TRIM67, TRIML1, TRMT112, TRMT5, TRNT1, TRPC7, TRPM1, TRPV5, TRRAP, TSBP1, TSEN2, TSEN34, TSEN54, TSFM, TSG101, TSGA13, TSHB, TSPAN16, TSPO2, TSPYL5, TSPYL6, TSR1, TSR2, TSSK1B, TSSK2, TTC1, TTC27, TTC4, TTF2, TTI1, TTI2, TTK, TUBA1C, TUBB, TUBE1, TUBG1, TUBGCP2, TUBGCP3, TUBGCP4, TUBGCP5, TUBGCP6, TUT1, TWF1, TXN, TXNDC8, TXNL4A, TXNL4B, TYR, U2AF2, U2SURP, UBA1, UBA2, UBA3, UBA5, UBAP1, UBE2D3, UBE2I, UBE2L3, UBE2M, UBE2N, UBL5, UBQLN3, UBQLN4, UBR4, UBR5, UBTF, UFD1, UFM1, UMOD, UPF1, UPF2, UPF3A, UQCRB, UQCRC2, UQCRQ, URB1, URB2, URI1, URM1, UROC1, UROD, USF2, USP10, USP29, USP36, USP39, USP5, USP7, USP8, USP9X, USPL1, UTP11, UTP15, UTP18, UTP20, UTP23, UTP25, UTP3, UTP4, UTP6, UTS2R, UXS1, UXT, VARS1, VARS2, VAX1, VBP1, VCP, VHL, VIRMA, VMA12, VMA22, VMP1, VN1R2, VPREB1, VPS13D, VPS18, VPS25, VPS28, VPS29, VPS33A, VPS35, VPS41, VPS51, VRTN, VSX2, WARS1, WASHC2C, WBP1, WBP11, WDHD1, WDR12, WDR18, WDR24, WDR25, WDR3, WDR4, WDR43, WDR46, WDR5, WDR55, WDR7, WDR70, WDR74, WDR75, WDR77, WDR82, WEE1, WFDC10A, WFDC11, WFDC9, WNK1, XAB2, XKR7, XPO1, XPO5, XPOT, XRCC1, XRCC2, XRCC3, XRCC5, XRCC6, XRN1, XRN2, YAE1, YARS1, YARS2, YBX1, YEATS2, YEATS4, YJU2, YKT6, YPEL1, YPEL5, YRDC, YTHDC1, YY1, ZBTB11, ZBTB17, ZBTB35, ZC3H18, ZC3H8, ZCCHC9, ZCRB1, ZFC3H1, ZFP69B, ZG16, ZIM3, ZMAT2, ZMAT5, ZNF207, ZNF273, ZNF284, ZNF317, ZNF335, ZNF407, ZNF559, ZNF574, ZNF648, ZNF658, ZNF674, ZNF679, ZNF687, ZNF763, ZNF804B, ZNF830, ZNG1B, ZNHIT2, ZNHIT3, ZNHIT6, ZNRF4, ZP2, ZP4, ZPR1, ZRSR2, ZSWIM2, ZW10
